Paper: PMC11304543
Source: Rummagene, which extracts columns of genes from supplementary tables. Genes are given as human symbols even where the study used another organism, and not in the table's order.

Column: SC-015-D4SC03739A-s001.pdf-12-Atom_1
Genes (5): F5, PSMD1, F3, F2, ATP5PF

Column: SC-015-D4SC03739A-s001.pdf-14-Atom
Genes (7): C2, F2, F3, C12orf57, C7, C5, C6

Column: SC-015-D4SC03739A-s001.pdf-14-Atom_2
Genes (9): C7, C4A, C9, C12orf57, C3, PSMD1, C5, C2, F2

Column: SC-015-D4SC03739A-s001.pdf-16-B
Genes (5): C5, C3, C4A, C6, C2

Column: SC-015-D4SC03739A-s001.pdf-17-C2
Genes (6): C2, C9, C4A, C6, C12orf57, C7

Column: SC-015-D4SC03739A-s001.pdf-26-Atom
Genes (10): C4A, C3, F3, C5, C2, PSMD1, C7, C12orf57, F2, PLAC8

Column: SC-015-D4SC03739A-s001.pdf-28-S1
Genes (10): C9, PSMD1, C12orf57, C2, C3, C6, C7, C4A, C5, BBS9

Column: SC-015-D4SC03739A-s001.pdf-30-C
Genes (5): C6, C3, C4A, BBS9, C5

Column: SC-015-D4SC03739A-s001.pdf-30-D
Genes (10): F9, F8, F5, C5, F2, ATP5PF, C6, C4A, F7, F3

Column: SC-015-D4SC03739A-s001.pdf-31-C6
Genes (6): C9, C2, C12orf57, PLAC8, C6, C7
